Paper: PMC12223776
Source: Rummagene, which extracts columns of genes from supplementary tables. Genes are given as human symbols even where the study used another organism, and not in the table's order.

Column: Table2.XLSX-Sheet1-gene
Genes (5): C7, KPNA2, LAMA4, SF3B4, STMN1

Column: Table1.XLSX-Table_S1-Unnamed_0
Genes (1990): A1BG, A2M, AADAC, AATF, ABAT, ABCA8, ABCA9, ABCB4, ABHD2, ABI3, ACAA1, ACAA2, ACADS, ACADSB, ACADVL, ACAT1, ACAT2, ACKR5, ACO1, ACOX2, ACP5, ACSL1, ACSM2A, ACSM3, ACTA2, ACTL6A, ACVRL1, ADA, ADAM15, ADAM28, ADAMDEC1, ADAMTS1, ADAMTS13, ADAMTS4, ADAMTSL2, ADD3, ADGRE5, ADGRF5, ADGRG6, ADH1A, ADH1B, ADH1C, ADH4, ADH6, ADI1, ADIPOR1, ADIRF, ADISSP, ADRM1, ADSL, AFM, AGR2, AGRN, AGT, AGTR1, AGXT, AGXT2, AHSA1, AHSG, AKAP12, AKAP19, AKNA, AKR1A1, AKR1B1, AKR1B10, AKR1C1, AKR1C2, AKR1C3, ALB, ALCAM, ALDH1A1, ALDH2, ALDH3A1, ALDH4A1, ALDH8A1, ALDOA, ALDOB, ALDOC, ALG13, ALG3, ALG5, ALOX5AP, AMBP, AMDHD1, AMFR, ANAPC11, ANAPC5, ANG, ANGPT2, ANGPTL1, ANGPTL4, ANGPTL6, ANK3, ANKRD55, ANP32A, ANPEP, ANTKMT, ANXA10, ANXA2, ANXA5, AOAH, AOX1, AP2M1, AP2S1, APBA2, APCS, APEX1, APLP2, APMAP, APOA1, APOA2, APOA5, APOBEC3H, APOC1, APOC2, APOC3, APOE, APOF, APOH, APOM, AQP1, AQP3, AR, AREG, ARG1, ARHGAP18, ARHGAP24, ARHGAP25, ARHGAP29, ARHGDIB, ARID5A, ARID5B, ARL4A, ARL4C, ARL4D, ARL5B, ARL6IP1, ARMC1, ARPC1A, ARPC1B, ARRDC2, ART4, ASAH1, ASGR1, ASGR2, ASPDH, ASPG, ASPH, ASPN, ASS1, ATF5, ATIC, ATOX1, ATP13A3, ATP1B1, ATP1B3, ATP2B1, ATP5F1A, ATP5F1C, ATP5F1D, ATP5MC1, ATP5MC3, ATP5PF, ATP6V0B, ATP6V1C1, ATP6V1F, ATPAF1, ATRAID, AURKAIP1, AVPI1, AVPR1A, AXL, AZGP1, B3GNT7, B4GALT1, B4GALT5, B4GALT7, BABAM1, BAG2, BAG3, BANF1, BANK1, BASP1, BATF, BCAM, BCAT1, BCL11A, BCL2A1, BCL2L11, BCO2, BEX1, BEX3, BICC1, BID, BIRC3, BIRC5, BKGD, BMP2, BMPER, BNIP3, BOLA3, BOP1, BRIX1, BSG, BST2, BTG1, BTG2, BTNL9, BUD23, C11orf96, C12orf75, C14orf180, C17orf58, C19orf33, C1QB, C1QBP, C1QL4, C1QTNF1, C1R, C1RL, C1S, C1orf56, C2orf72, C3, C4BPA, C4BPB, C5, C5AR2, C6, C7, C8A, C8B, C8G, C8orf33, C9, CA2, CACYBP, CADM1, CALCOCO1, CALCRL, CALD1, CALM3, CALU, CAMLG, CAPG, CAPN2, CAPZA2, CARD16, CASP3, CASTOR1, CAV1, CAVIN2, CAVIN3, CBR1, CBR4, CBX1, CCBE1, CCDC102B, CCDC124, CCDC167, CCDC28B, CCDC3, CCDC34, CCDC47, CCDC88A, CCL14, CCL15, CCL18, CCL2, CCL21, CCL22, CCL23, CCL24, CCL3, CCL4, CCL4L2, CCL5, CCN1, CCND3, CCNH, CCNL1, CCNT1, CCR6, CCR7, CCT2, CCT3, CCT4, CCT5, CCT6A, CCT7, CCT8, CD14, CD160, CD19, CD22, CD24, CD248, CD27, CD276, CD302, CD320, CD34, CD36, CD37, CD38, CD3D, CD4, CD40, CD48, CD52, CD55, CD59, CD5L, CD69, CD7, CD72, CD74, CD81, CD82, CD83, CD8A, CD8B, CD9, CD99, CDC123, CDC20, CDC42SE1, CDH1, CDH13, CDH19, CDH2, CDH5, CDH6, CDK1, CDK4, CDKN1A, CDKN2A, CDKN2C, CDKN3, CEACAM1, CELF2, CEMIP2, CENPF, CENPW, CEP128, CEP68, CES1, CETP, CFB, CFD, CFH, CFHR1, CFHR2, CFHR3, CFHR4, CFP, CH25H, CHCHD10, CHCHD3, CHCHD6, CHD1, CHD1L, CHI3L1, CHID1, CHMP1B, CHN1, CHORDC1, CHPF, CHPT1, CHRM3, CHST12, CHST2, CHST4, CIDEB, CIRBP, CISD3, CITED2, CKB, CKLF, CKS1B, CKS2, CLDN1, CLDN10, CLEC12A, CLEC14A, CLEC1B, CLEC2D, CLEC3B, CLEC4G, CLEC4M, CLIC1, CLIC3, CLN8, CLPP, CLU, CLYBL, CMC1, CMTM6, CMTM8, CNIH4, CNOT6L, CNPY2, COA3, COA6, COBLL1, COL15A1, COL18A1, COL1A1, COL1A2, COL21A1, COL3A1, COL4A1, COL4A2, COL5A2, COL6A3, COL8A1, COLEC10, COLEC12, COMMD3, COMMD4, COMMD5, COMMD6, COMMD8, COMT, COPE, COPRS, COPS5, COPS6, COPZ1, CORO1A, CORO1B, COX5A, COX7B2, COXFA4, COXFA4L2, COXFA4L3, CPB2, CPE, CPM, CPQ, CPS1, CPT1A, CPVL, CR1, CREB3L2, CREB5, CRELD2, CREM, CRHBP, CRIP1, CRIP2, CRISPLD2, CRP, CRTAM, CRTAP, CSAG1, CSF1, CSNK2B, CSRNP1, CST7, CSTA, CSTB, CTAG2, CTBS, CTH, CTHRC1, CTLA4, CTSA, CTSD, CTSH, CTSK, CTSL, CTSW, CTSZ, CTTN, CX3CL1, CXADR, CXCL1, CXCL10, CXCL12, CXCL13, CXCL14, CXCL16, CXCL2, CXCL6, CXCL9, CXCR3, CXCR4, CXCR5, CYB5A, CYC1, CYCS, CYGB, CYP17A1, CYP1B1, CYP27A1, CYP2A6, CYP2A7, CYP2B6, CYP2C8, CYP2C9, CYP2D6, CYP2E1, CYP3A4, CYP3A5, CYP4A11, CYP4A22, CYP4F3, CYP4V2, CYP7A1, CYP8B1, CYTIP, DAAM1, DAB2, DAP, DAP3, DAPK1, DBH, DCAF13, DCAF4L2, DCPS, DCXR, DDAH2, DDIT3, DDOST, DDX21, DDX27, DDX39A, DDX3X, DDX3Y, DDX5, DDX6, DEFB1, DEGS1, DEPTOR, DERL1, DERL3, DHCR24, DHCR7, DHODH, DHRS3, DIO1, DIPK2B, DKK3, DLC1, DNAJA1, DNAJA4, DNAJB1, DNAJB11, DNAJB4, DNAJC1, DNAJC7, DNAJC8, DNASE1L3, DNPH1, DOCK6, DOK2, DPP7, DPT, DRAM2, DRAP1, DTHD1, DTYMK, DUSP1, DUSP2, DUSP21, DUSP23, DUSP4, DUSP5, DUT, DYNLL1, DYNLRB1, DYSF, EBF1, EBF2, EBP, ECHDC2, ECM1, ECRG4, EDEM2, EDNRB, EEF1E1, EEF1G, EEIG1, EGR1, EHD2, EHD3, EI24, EIF1B, EIF2AK4, EIF3D, EIF3H, EIF4A1, EIF4EBP1, EIF5AL1, ELAVL1, ELOC, EMC2, EMC3, EMC4, EMD, EMP3, ENAH, ENO1, ENO3, ENTPD1, EOMES, EPB41L1, EPB41L4B, EPHA4, EPHX1, EPHX2, EPOR, EPRS1, EPSTI1, ERG28, ERLEC1, ERN1, ERO1A, ERRFI1, ERVK3-1, ESAM, ESM1, ESRRA, ETS2, EVA1B, EVI2B, EXOC3L4, EXOSC4, EZR, F10, F13A1, F2, F2R, F2RL3, F7, F8, F9, FABP1, FABP4, FABP5, FADS1, FADS2, FAM107B, FAM13C, FAM162B, FAM174C, FAM177A1, FAM180A, FAM50A, FAP, FASN, FASTK, FBH1, FBLN5, FBP1, FBXO32, FCER1G, FCER2, FCGR1A, FCGR2A, FCGR2B, FCGR3A, FCGRT, FCMR, FCN2, FCN3, FCRL1, FCRL2, FCRL6, FCRLA, FDFT1, FDPS, FDX1, FEZ1, FGA, FGB, FGF19, FGFBP2, FGFR1, FGFR2, FGG, FGL1, FGL2, FH, FILIP1L, FKBP11, FKBP1A, FKBP2, FKBP4, FLNA, FMNL1, FN1, FNDC3B, FOSB, FOSL2, FOXP1, FOXS1, FPR1, FPR2, FRMD3, FRMD4B, FTCD, FUCA2, FUNDC2, FURIN, FXYD1, FXYD2, FXYD5, FYN, G6PC1, G6PD, GABARAP, GABARAPL1, GABRD, GADD45A, GADD45B, GADD45G, GAGE1, GAGE12H, GAGE13, GAGE2A, GALK1, GALNT18, GAMT, GAS6, GATA4, GATM, GBP2, GC, GCDH, GCH1, GDF15, GEM, GFOD1, GFUS, GGCT, GGH, GGT5, GHR, GJA5, GLB1, GLDC, GLMP, GLO1, GLRX, GLRX2, GLS2, GLTPD2, GLUD1, GLYAT, GLYATL1, GMDS, GMPPB, GNA13, GNA15, GNAI1, GNB5, GNG2, GNL3, GNLY, GNMT, GOT1, GPAA1, GPC3, GPM6A, GPNMB, GPR18, GPR183, GPR65, GPS1, GPSM3, GPT, GPT2, GPX2, GPX3, GRHPR, GRINA, GRN, GSN, GSTA1, GSTA2, GSTA4, GSTM3, GSTP1, GSTZ1, GTF3A, GTF3C6, GTPBP4, GTSF1, GUCY1A1, GUK1, GUSB, GYPC, GZMA, GZMB, GZMH, GZMK, GZMM, H1-2, H2AC6, H2AZ1, H2AZ2, H2BC11, H3-5, H4C3, HAAO, HACD3, HAL, HAMP, HAND2, HAO1, HAO2, HAX1, HBB, HDAC2, HDLBP, HEBP2, HES1, HES4, HEXA, HEXB, HEY1, HGF, HGFAC, HHIP, HIC1, HIF1A, HIGD1B, HINT2, HIPK2, HLA-DMA, HLA-DMB, HLA-DOB, HLA-DPA1, HLA-DPB1, HLA-DQA1, HLA-DQA2, HLA-DQB1, HLA-DRA, HLA-DRB1, HLA-DRB5, HLTF, HM13, HMGA1, HMGB2, HMGB3, HMGCS1, HMGCS2, HMGN1, HMGN2, HNRNPA1L2, HOMER2, HP, HPD, HPR, HPX, HRG, HS3ST3B1, HSBP1, HSD11B1, HSD17B13, HSD17B6, HSD17B7, HSP90B1, HSPA1A, HSPA1B, HSPA4, HSPA6, HSPB1, HSPD1, HSPH1, HTATIP2, HTRA1, HVCN1, ICAM1, ICOS, ID1, ID2, ID3, IDH2, IDI1, IFI27, IFI27L1, IFI44L, IFITM1, IFITM10, IFITM2, IFNAR2, IFNGR1, IFNGR2, IFT20, IFT25, IFT57, IGF1, IGF2, IGF2BP2, IGFALS, IGFBP1, IGFBP2, IGFBP3, IGFBP4, IGFBP5, IGFBP6, IGFBP7, IKBIP, IL13RA2, IL16, IL18, IL1R1, IL1RAP, IL1RN, IL2RA, IL32, IL33, IL33R, IL3RA, IL4I1, IL6, IL6ST, ILF2, IMPDH2, INAFM1, INHBA, INHBB, INMT, INO80C, INPP5D, IRF1, IRF2BPL, IRF8, ISOC2, ITGA2B, ITGA6, ITGA8, ITGA9, ITGB1BP1, ITIH1, ITIH3, ITIH4, ITLN1, ITM2C, ITPKC, JAG1, JCHAIN, JPT1, JSRP1, JTB, JUND, KANK1, KAZN, KCNE4, KCNJ2, KCNJ8, KCNK6, KCNMA1, KCNN3, KCNS3, KDELR1, KDELR2, KDELR3, KDM4B, KDM6B, KDM8, KHK, KIF12, KIF22, KLF13, KLF2, KLKB1, KLRB1, KLRC2, KLRD1, KLRF1, KLRG1, KMO, KNG1, KPNA2, KPNB1, KRT10, KRT18, KRT19, KRT7, KRT8, KRT81, KRTCAP3, LACTB2, LAGE3, LAIR1, LAIR2, LAMA4, LAMB1, LAMC1, LAMTOR2, LAP3, LAPTM4B, LAPTM5, LARP1B, LAX1, LBH, LCAT, LDHA, LDHD, LDLRAD4, LDOC1, LECT2, LGALS1, LGALS12, LGALS3, LGALS3BP, LGALS4, LGMN, LHX2, LIFR, LILRA5, LIMD2, LIMS1, LITAF, LMAN1, LMAN2, LMNA, LOC102723407, LONP2, LOXL2, LPCAT1, LPL, LRAT, LRG1, LRPAP1, LRRC59, LRRFIP1, LSM10, LSM2, LSM4, LST1, LTAP1, LTB, LTO1, LY6E, LY6K, LY86, LY9, LY96, LYN, LYVE1, LYZ, MACROH2A1, MAD2L1, MAD2L2, MAF, MAF1, MAGEA1, MAGEA3, MAGEA6, MAGEC2, MAGED2, MAGI1, MAGOH, MAN1A1, MAN1A2, MAN1C1, MANEA, MANF, MAP1B, MAP3K8, MAPK1, MARCKS, MARCKSL1, MARCO, MASP1, MASP2, MAST4, MAT1A, MAT2A, MATK, MBL2, MCF2L, MCM3, MCM7, MCRIP2, MCUR1, MDK, MEA1, MECP2, MED10, MED8, MEIS2, METRNL, METTL23, METTL5, MFAP4, MFSD2A, MGLL, MGMT, MGST1, MID1, MID1IP1, MIDEAS, MIDN, MIEN1, MKI67, MKNK2, MLEC, MLX, MMP11, MMP12, MMP14, MMP2, MMP7, MMP9, MNDA, MPC1, MPC2, MPEG1, MPST, MRC1, MRO, MRPL10, MRPL12, MRPL13, MRPL18, MRPL24, MRPL3, MRPL36, MRPL41, MRPL42, MRPL47, MRPL9, MRPS10, MRPS12, MRPS15, MRPS23, MRPS33, MRPS34, MRPS7, MS4A1, MS4A4A, MS4A6A, MSRA, MST1, MT-ATP6, MT-ATP8, MT-ND1, MT-ND2, MT-ND3, MT-ND4, MT-ND4L, MT-ND5, MT-ND6, MT1A, MT1E, MT1F, MT1G, MT1H, MT1HL1, MT1M, MT1X, MT2A, MTCH1, MTDH, MTUS1, MUSTN1, MXRA8, MYBL2, MYC, MYD88, MYDGF, MYH11, MYL9, MYNN, MYO1B, MYO1F, MYO9A, MYOZ1, MZB1, MZT2A, MZT2B, N4BP2L1, NAA10, NAA20, NABP2, NAMPT, NAP1L1, NAP1L4, NAPRT, NARF, NARS1, NAXE, NBEAL1, NBL1, NCK1, NCLN, NCOA7, NDFIP2, NDRG1, NDRG2, NDST3, NDUFAB1, NDUFAF8, NDUFB1, NDUFB3, NDUFB7, NDUFC2, NDUFS2, NDUFS3, NDUFS6, NDUFS8, NEK6, NELFE, NES, NET1, NEU1, NFATC1, NFKB1, NFKB2, NFKBID, NFKBIZ, NGFR, NHERF1, NHERF2, NHP2, NICOL1, NID2, NKG7, NME1, NNMT, NOC2L, NOL7, NOP10, NOP56, NPC2, NPL, NPR3, NPW, NPY1R, NQO1, NQO2, NR0B2, NR1H4, NR1I3, NR2F1, NR2F2, NR3C1, NR4A1, NR4A2, NR4A3, NRBP1, NREP, NRGN, NRP2, NRROS, NSFL1C, NSMCE2, NTF3, NTHL1, NTM, NTN4, NTRK2, NTRK3, NTS, NUCB2, NUDC, NUDCD2, NUDT14, NUDT5, NUPR1, NUSAP1, NUTF2, NXPE3, OAZ2, OCIAD2, OGDHL, OIT3, OLA1, OLFML2A, OLFML2B, OLFML3, OPTN, ORM1, ORM2, OSBPL1A, OSGIN1, OSTC, OTOA, P2RX5, P2RY10, P2RY13, P3H1, P4HB, PA2G4, PABPC1, PABPC4, PAF1, PAFAH1B3, PAGE1, PAGE2B, PAGE5, PAH, PAIP2B, PAK1IP1, PALMD, PANK1, PAPSS2, PARP1, PBLD, PC, PCBD1, PCDH1, PCDH9, PCK1, PCLAF, PCNA, PCSK6, PCSK7, PDCD4, PDCD6, PDE4B, PDE7A, PDGFB, PDGFD, PDGFRA, PDIA3, PDIA4, PDIA6, PDK1, PDK4, PDLIM1, PDLIM3, PDXK, PDZD11, PEBP1, PECAM1, PEG10, PEMT, PET100, PFDN2, PFDN4, PFDN6, PFKFB3, PFN2, PGAM1, PGD, PGF, PGK1, PGLS, PGLYRP2, PGP, PGRMC1, PHACTR1, PHB1, PHF19, PHF20, PHGDH, PHLDA1, PHLDA2, PHLDA3, PHPT1, PHYH, PIGR, PIGT, PIK3AP1, PIK3R1, PILRB, PIM1, PIN1, PIP4K2A, PIR, PKIG, PKM, PLA2G2A, PLAAT4, PLAC8, PLAU, PLCXD2, PLEKHF1, PLG, PLGLB1, PLIN5, PLK2, PLLP, PLN, PLOD1, PLOD3, PLP2, PLPP1, PLPP3, PLSCR1, PLSCR4, PLTP, PLVAP, PLXDC1, PMAIP1, PMP22, PNKD, PNPT1, PODXL, POLD2, POLD4, POLDIP2, POLR1F, POLR2H, POLR2K, PON1, PON3, POP4, POSTN, POU2F2, PPARG, PPDPF, PPIB, PPIC, PPP1CB, PPP1CC, PPP1R11, PPP1R16A, PPP1R3B, PRAP1, PRCC, PRCP, PRDM1, PRDM11, PRDX1, PRDX2, PRDX3, PRDX4, PRDX5, PRDX6, PREB, PRELID1, PRELID3B, PRF1, PRG4, PRKCB, PRKDC, PRMT9, PRNP, PROC, PRPSAP1, PRR16, PRRX1, PRSS23, PRSS8, PSMA5, PSMB2, PSMB3, PSMB5, PSMB6, PSMB7, PSMC2, PSMC4, PSMC5, PSMD1, PSMD11, PSMD14, PSMD2, PSMD3, PSMD4, PSMD8, PSME2, PSPH, PTGDS, PTGER3, PTGR1, PTGS2, PTH1R, PTMS, PTN, PTP4A3, PTPN6, PTPRC, PTPRM, PTTG1, PUF60, PVALB, PXMP2, PYCARD, PYCR1, PYHIN1, QPCT, QSOX1, RAB10, RAB13, RAB20, RAB31, RAB5C, RAB5IF, RAB8B, RABAC1, RAD21, RAD51C, RALA, RALY, RAMP1, RAN, RANBP1, RANBP2, RARA, RARRES1, RARRES2, RASGEF1B, RASGRP2, RASL12, RBCK1, RBIS, RBM38, RBMX, RBP1, RBP4, RBP5, RBP7, RBPJ, RCAN1, RCL1, RCN1, RCN2, RDH11, RDH16, REL, RELN, RENBP, REPIN1, RER1, RERGL, RFC4, RGCC, RGN, RGS1, RGS11, RGS12, RGS13, RGS14, RGS2, RGS3, RGS5, RHBDD2, RHEB, RHOB, RHOC, RHOG, RHOH, RIDA, RIOX2, RIPOR2, RIPOR3, RNASE1, RNASE11, RNASE4, RND1, RND3, RNF122, RNF125, RNF138, RNF149, RPF2, RPL17, RPL26, RPL31, RPL36A, RPL37, RPL38, RPN2, RPS21, RPS4Y1, RRAGD, RRBP1, RRM2, RRS1, RSPO3, RTCB, RUBCNL, RUNX3, RUVBL1, S100A10, S100A11, S100A16, S1PR5, SAA1, SAA2, SAA4, SAE1, SAMSN1, SAR1B, SARAF, SAT1, SATB1, SC5D, SCCPDH, SCD, SCIMP, SCPEP1, SDC1, SDC2, SDC3, SDC4, SDCBP, SDF2L1, SDS, SEC11C, SEC14L1, SEC61A1, SEL1L, SELE, SELENOM, SELENOP, SELENOS, SELL, SEMA3G, SEMA6A, SEPTIN11, SERPINA1, SERPINA11, SERPINA12, SERPINA3, SERPINA4, SERPINB1, SERPINB11, SERPINB9, SERPINC1, SERPIND1, SERPINE1, SERPINF1, SERPINF2, SERPING1, SERPINH1, SERPINI1, SERTAD1, SF3B4, SFRP5, SGK1, SGMS1, SH3KBP1, SH3YL1, SHARPIN, SHC2, SIDT1, SIGIRR, SIK1, SIL1, SIT1, SKIL, SLAMF8, SLC10A1, SLC12A2, SLC13A5, SLC14A1, SLC16A10, SLC22A1, SLC22A7, SLC23A2, SLC25A25, SLC25A33, SLC25A39, SLC25A4, SLC25A47, SLC25A5, SLC27A5, SLC29A1, SLC2A3, SLC35B1, SLC35G2, SLC38A1, SLC38A10, SLC38A2, SLC38A4, SLC38A5, SLC38A6, SLC39A1, SLC39A14, SLC39A7, SLC40A1, SLC44A1, SLC4A4, SLC50A1, SLC52A2, SLC5A1, SLC7A2, SLC7A8, SLCO2B1, SLCO4A1, SLPI, SMAD6, SMARCB1, SMARCE1, SMC4, SMC6, SMIM24, SNAI2, SNCG, SNF8, SNN, SNRPA1, SNRPB, SNRPC, SNRPD1, SNRPE, SNX2, SNX5, SNX8, SOCS3, SOD2, SON, SORBS2, SORL1, SOX4, SOX7, SP100, SP110, SPARC, SPARCL1, SPATS2, SPATS2L, SPCS3, SPIB, SPINK1, SPINT2, SPON2, SPP1, SPP2, SPRY1, SPRYD4, SQLE, SQSTM1, SRGN, SRI, SRPRB, SRPX, SRSF2, SRSF9, SSH1, SSR1, SSR3, ST3GAL1, ST6GAL1, ST6GALNAC4, STAB1, STAB2, STARD10, STAT4, STC1, STEAP1, STEAP4, STING1, STIP1, STK17B, STK4, STMN1, STOM, STOML2, SULF1, SULT1A1, SULT2A1, SUN2, SURF1, SWAP70, SYNE2, SYPL1, SYT1, SYT7, SYTL3, TACC1, TACSTD2, TAF9, TALDO1, TAMALIN, TANK, TAP1, TAT, TATDN1, TAX1BP1, TAX1BP3, TBC1D4, TBCB, TBXA2R, TCEA1, TCEAL9, TCF7L2, TCIM, TCP1, TDO2, TEX264, TF, TFF2, TFF3, TFPI, TFPI2, TFRC, TGFB1I1, TGFBI, TGFBR3, TGIF1, TGM2, THBD, THBS1, THBS2, THBS4, THOP1, THRSP, THSD7A, THY1, TIMCC, TIMD4, TIMM8B, TIMMDC1, TIMP1, TIMP2, TINAG, TIPRL, TK1, TKT, TLCD4, TM4SF4, TM7SF2, TMCC1, TMED2, TMED3, TMED9, TMEM106C, TMEM123, TMEM141, TMEM147, TMEM14A, TMEM14B, TMEM14C, TMEM154, TMEM156, TMEM160, TMEM167A, TMEM176A, TMEM176B, TMEM183A, TMEM204, TMEM208, TMEM220, TMEM37, TMEM38B, TMEM70, TMEM86B, TMEM88, TMEM9, TMEM97, TMIGD3, TMPRSS6, TMT1A, TNFAIP3, TNFAIP6, TNFRSF10D, TNFRSF11B, TNFRSF13B, TNFRSF13C, TNFRSF18, TNFRSF4, TNFSF10, TNS2, TNXB, TOMM22, TOMM40, TOMM7, TOP2A, TPD52, TPI1, TPM1, TPM2, TPM3, TPM4, TPP1, TPPP3, TPST2, TPT1, TRAPPC3, TREM2, TRIB1, TRIB3, TRIM22, TRIM47, TSC22D1, TSC22D3, TSHZ2, TSPAN13, TSPAN15, TSPAN7, TSPYL1, TST, TTC36, TTI2, TTR, TUBA1A, TUBA1B, TUBA1C, TUBA4A, TUBB, TUBB1, TUBB2A, TUBB6, TUBG1, TXN, TXNDC11, TXNDC15, TXNDC17, TXNIP, TXNL4A, TXNRD1, TYMS, TYROBP, U2AF1, UACA, UBD, UBE2C, UBE2E2, UBE2I, UBE2J1, UBE2L6, UBE2S, UBE2T, UBE2V2, UBXN4, UCP2, UFD1, UGCG, UGDH, UGP2, UGT2B10, UGT2B4, UGT2B7, UNC5B, UPP1, UQCC2, UQCR11, UQCRC1, UQCRFS1, UQCRQ, UROC1, USP36, UTP11, UTP18, VAT1, VBP1, VCAM1, VCAN, VCF1, VCP, VCX, VCX2, VCX3A, VDAC1, VIM, VIPR1, VKORC1, VMA12, VMO1, VPREB3, VPS25, VPS37B, VPS72, VSIR, VTN, VWA1, VWF, WARS1, WASF2, WDR45B, WDR74, WDR75, WSB1, WTIP, XBP1, XCL1, XCL2, YIF1B, YPEL5, YWHAZ, ZBP1, ZBTB16, ZC3HAV1, ZCRB1, ZEB2, ZFAND1, ZFAND2A, ZFAND5, ZFP36, ZFP36L1, ZG16, ZMAT3, ZNF165, ZNF331, ZNF706, ZNF90, ZNHIT1, ZNHIT3, ZSCAN31, ZWINT

Column: Table1.XLSX-Table_S1-gene
Genes (1967): A1BG, A2M, AADAC, AATF, ABAT, ABCA8, ABCA9, ABCB4, ABHD2, ABI3, ACAA1, ACAA2, ACADS, ACADSB, ACADVL, ACAT1, ACAT2, ACKR5, ACO1, ACOX2, ACP5, ACSL1, ACSM2A, ACSM3, ACTA2, ACTL6A, ACVRL1, ADA, ADAM15, ADAM28, ADAMDEC1, ADAMTS1, ADAMTS13, ADAMTS4, ADAMTSL2, ADD3, ADGRE5, ADGRF5, ADGRG6, ADH1A, ADH1B, ADH1C, ADH4, ADH6, ADI1, ADIPOR1, ADIRF, ADISSP, ADRM1, ADSL, AFM, AGR2, AGRN, AGT, AGTR1, AGXT, AHSA1, AHSG, AKAP12, AKAP19, AKNA, AKR1A1, AKR1B1, AKR1B10, AKR1C1, AKR1C2, AKR1C3, ALB, ALCAM, ALDH1A1, ALDH2, ALDH3A1, ALDH4A1, ALDH8A1, ALDOA, ALDOB, ALDOC, ALG13, ALG3, ALG5, ALOX5AP, AMBP, AMDHD1, AMFR, ANAPC11, ANAPC5, ANG, ANGPT2, ANGPTL1, ANGPTL4, ANGPTL6, ANK3, ANKRD55, ANP32A, ANPEP, ANTKMT, ANXA10, ANXA2, ANXA5, AOAH, AOX1, AP2M1, AP2S1, APBA2, APCS, APEX1, APLP2, APMAP, APOA1, APOA2, APOA5, APOBEC3H, APOC1, APOC2, APOC3, APOE, APOF, APOH, APOM, AQP1, AQP3, AR, AREG, ARG1, ARHGAP18, ARHGAP24, ARHGAP25, ARHGAP29, ARHGDIB, ARID5A, ARID5B, ARL4A, ARL4C, ARL4D, ARL5B, ARL6IP1, ARMC1, ARPC1A, ARPC1B, ARRDC2, ART4, ASAH1, ASGR1, ASGR2, ASPDH, ASPG, ASPH, ASPN, ASS1, ATF5, ATIC, ATOX1, ATP13A3, ATP1B1, ATP1B3, ATP2B1, ATP5F1A, ATP5F1C, ATP5F1D, ATP5MC1, ATP5MC3, ATP5PF, ATP6V0B, ATP6V1C1, ATP6V1F, ATPAF1, ATRAID, AURKAIP1, AVPI1, AVPR1A, AXL, AZGP1, B3GNT7, B4GALT1, B4GALT5, B4GALT7, BABAM1, BAG2, BAG3, BANF1, BANK1, BASP1, BATF, BCAM, BCAT1, BCL11A, BCL2A1, BCL2L11, BCO2, BEX1, BEX3, BICC1, BID, BIRC3, BIRC5, BKGD, BMP2, BMPER, BNIP3, BOLA3, BOP1, BRIX1, BSG, BST2, BTG1, BTG2, BTNL9, BUD23, C11orf96, C12orf75, C14orf180, C17orf58, C19orf33, C1QB, C1QBP, C1QTNF1, C1R, C1RL, C1S, C1orf56, C2orf72, C3, C4BPA, C4BPB, C5, C5AR2, C6, C7, C8A, C8B, C8G, C8orf33, C9, CA2, CACYBP, CADM1, CALCOCO1, CALCRL, CALD1, CALM3, CALU, CAMLG, CAPG, CAPN2, CAPZA2, CARD16, CASP3, CASTOR1, CAV1, CAVIN2, CAVIN3, CBR1, CBR4, CBX1, CCBE1, CCDC102B, CCDC124, CCDC167, CCDC28B, CCDC3, CCDC34, CCDC47, CCDC88A, CCL14, CCL15, CCL18, CCL2, CCL21, CCL23, CCL3, CCL4, CCL4L2, CCL5, CCN1, CCND3, CCNH, CCNL1, CCNT1, CCR6, CCR7, CCT2, CCT3, CCT4, CCT5, CCT6A, CCT7, CCT8, CD14, CD160, CD19, CD22, CD24, CD248, CD27, CD276, CD302, CD320, CD34, CD36, CD37, CD38, CD3D, CD4, CD40, CD48, CD52, CD55, CD59, CD5L, CD69, CD7, CD72, CD74, CD81, CD82, CD83, CD8A, CD8B, CD9, CD99, CDC123, CDC20, CDC42SE1, CDH1, CDH13, CDH19, CDH2, CDH5, CDH6, CDK1, CDK4, CDKN1A, CDKN2A, CDKN2C, CDKN3, CEACAM1, CELF2, CEMIP2, CENPF, CENPW, CEP128, CEP68, CES1, CETP, CFB, CFD, CFH, CFHR1, CFHR2, CFHR3, CFHR4, CFP, CH25H, CHCHD10, CHCHD3, CHCHD6, CHD1, CHD1L, CHI3L1, CHID1, CHMP1B, CHN1, CHORDC1, CHPF, CHPT1, CHRM3, CHST12, CHST2, CHST4, CIDEB, CIRBP, CISD3, CITED2, CKB, CKLF, CKS1B, CKS2, CLDN1, CLDN10, CLEC12A, CLEC14A, CLEC1B, CLEC2D, CLEC3B, CLEC4G, CLEC4M, CLIC1, CLIC3, CLN8, CLPP, CLU, CLYBL, CMC1, CMTM6, CMTM8, CNIH4, CNOT6L, CNPY2, COA3, COA6, COBLL1, COL15A1, COL18A1, COL1A1, COL1A2, COL21A1, COL3A1, COL4A1, COL4A2, COL5A2, COL6A3, COL8A1, COLEC10, COLEC12, COMMD3, COMMD4, COMMD5, COMMD6, COMMD8, COMT, COPE, COPRS, COPS5, COPS6, COPZ1, CORO1A, CORO1B, COX5A, COX7B2, COXFA4, COXFA4L2, COXFA4L3, CPB2, CPE, CPM, CPQ, CPS1, CPT1A, CPVL, CR1, CREB3L2, CREB5, CRELD2, CREM, CRHBP, CRIP1, CRIP2, CRISPLD2, CRP, CRTAM, CRTAP, CSAG1, CSF1, CSNK2B, CSRNP1, CST7, CSTA, CSTB, CTAG2, CTBS, CTH, CTHRC1, CTLA4, CTSA, CTSD, CTSH, CTSK, CTSL, CTSW, CTSZ, CTTN, CX3CL1, CXADR, CXCL1, CXCL10, CXCL12, CXCL13, CXCL14, CXCL16, CXCL2, CXCL6, CXCL9, CXCR3, CXCR4, CXCR5, CYB5A, CYC1, CYCS, CYGB, CYP17A1, CYP1B1, CYP27A1, CYP2A6, CYP2A7, CYP2B6, CYP2C8, CYP2C9, CYP2D6, CYP2E1, CYP3A4, CYP3A5, CYP4A11, CYP4A22, CYP4F3, CYP4V2, CYP7A1, CYP8B1, CYTIP, DAAM1, DAB2, DAP, DAP3, DAPK1, DBH, DCAF13, DCAF4L2, DCPS, DCXR, DDAH2, DDIT3, DDOST, DDX21, DDX27, DDX39A, DDX3X, DDX3Y, DDX5, DDX6, DEFB1, DEGS1, DEPTOR, DERL1, DERL3, DHCR24, DHCR7, DHODH, DHRS3, DIO1, DIPK2B, DKK3, DLC1, DNAJA1, DNAJA4, DNAJB1, DNAJB11, DNAJB4, DNAJC1, DNAJC7, DNAJC8, DNASE1L3, DNPH1, DOCK6, DOK2, DPP7, DPT, DRAM2, DRAP1, DTHD1, DTYMK, DUSP1, DUSP2, DUSP23, DUSP4, DUSP5, DUT, DYNLL1, DYNLRB1, DYSF, EBF1, EBF2, EBP, ECHDC2, ECM1, ECRG4, EDEM2, EDNRB, EEF1E1, EEF1G, EEIG1, EGR1, EHD2, EHD3, EI24, EIF1B, EIF2AK4, EIF3D, EIF3H, EIF4A1, EIF4EBP1, EIF5AL1, ELAVL1, ELOC, EMC2, EMC3, EMC4, EMD, EMP3, ENAH, ENO1, ENO3, ENTPD1, EOMES, EPB41L1, EPB41L4B, EPHA4, EPHX1, EPHX2, EPOR, EPRS1, EPSTI1, ERG28, ERLEC1, ERN1, ERO1A, ERRFI1, ERVK3-1, ESAM, ESM1, ESRRA, ETS2, EVA1B, EXOC3L4, EXOSC4, EZR, F10, F13A1, F2, F2R, F2RL3, F7, F8, F9, FABP1, FABP4, FABP5, FADS1, FADS2, FAM107B, FAM13C, FAM162B, FAM174C, FAM177A1, FAM180A, FAM50A, FAP, FASN, FASTK, FBH1, FBLN5, FBP1, FBXO32, FCER1G, FCER2, FCGR1A, FCGR2A, FCGR2B, FCGR3A, FCGRT, FCMR, FCN2, FCN3, FCRL1, FCRL2, FCRL6, FCRLA, FDFT1, FDPS, FDX1, FEZ1, FGA, FGB, FGF19, FGFBP2, FGFR1, FGFR2, FGG, FGL1, FGL2, FH, FILIP1L, FKBP11, FKBP1A, FKBP2, FKBP4, FLNA, FMNL1, FN1, FNDC3B, FOSB, FOSL2, FOXP1, FOXS1, FPR1, FPR2, FRMD3, FRMD4B, FTCD, FUCA2, FUNDC2, FURIN, FXYD1, FXYD2, FXYD5, FYN, G6PC1, G6PD, GABARAP, GABARAPL1, GABRD, GADD45A, GADD45B, GADD45G, GAGE1, GAGE12H, GAGE13, GAGE2A, GALK1, GALNT18, GAMT, GAS6, GATA4, GATM, GBP2, GC, GCDH, GCH1, GDF15, GEM, GFOD1, GFUS, GGCT, GGH, GGT5, GHR, GJA5, GLB1, GLDC, GLMP, GLO1, GLRX, GLRX2, GLS2, GLTPD2, GLUD1, GLYAT, GLYATL1, GMDS, GMPPB, GNA13, GNA15, GNAI1, GNB5, GNG2, GNL3, GNLY, GNMT, GOT1, GPAA1, GPC3, GPM6A, GPNMB, GPR18, GPR183, GPR65, GPS1, GPSM3, GPT, GPT2, GPX2, GPX3, GRHPR, GRINA, GRN, GSN, GSTA1, GSTA2, GSTA4, GSTM3, GSTP1, GSTZ1, GTF3A, GTF3C6, GTPBP4, GTSF1, GUCY1A1, GUK1, GUSB, GYPC, GZMA, GZMB, GZMH, GZMK, GZMM, H1-2, H2AC6, H2AZ1, H2AZ2, H2BC11, H3-5, H4C3, HAAO, HACD3, HAL, HAMP, HAND2, HAO1, HAO2, HAX1, HBB, HDAC2, HDLBP, HEBP2, HES1, HES4, HEXA, HEXB, HEY1, HGF, HGFAC, HHIP, HIF1A, HIGD1B, HINT2, HIPK2, HLA-DMA, HLA-DMB, HLA-DOB, HLA-DPA1, HLA-DPB1, HLA-DQA1, HLA-DQA2, HLA-DQB1, HLA-DRA, HLA-DRB1, HLA-DRB5, HLTF, HM13, HMGA1, HMGB2, HMGB3, HMGCS1, HMGCS2, HMGN1, HMGN2, HNRNPA1L2, HOMER2, HP, HPD, HPR, HPX, HRG, HS3ST3B1, HSBP1, HSD11B1, HSD17B13, HSD17B6, HSD17B7, HSP90B1, HSPA1A, HSPA1B, HSPA4, HSPA6, HSPB1, HSPD1, HSPH1, HTATIP2, HTRA1, HVCN1, ICAM1, ICOS, ID1, ID2, ID3, IDH2, IDI1, IFI27, IFI27L1, IFI44L, IFITM1, IFITM10, IFITM2, IFNAR2, IFNGR1, IFNGR2, IFT20, IFT25, IFT57, IGF1, IGF2, IGF2BP2, IGFALS, IGFBP1, IGFBP2, IGFBP3, IGFBP4, IGFBP5, IGFBP6, IGFBP7, IKBIP, IL13RA2, IL16, IL18, IL1R1, IL1RAP, IL1RN, IL2RA, IL32, IL33, IL33R, IL3RA, IL4I1, IL6, IL6ST, ILF2, IMPDH2, INAFM1, INHBA, INHBB, INMT, INO80C, INPP5D, IRF1, IRF2BPL, IRF8, ISOC2, ITGA6, ITGA8, ITGA9, ITGB1BP1, ITIH1, ITIH3, ITIH4, ITLN1, ITM2C, ITPKC, JAG1, JCHAIN, JPT1, JSRP1, JTB, JUND, KANK1, KAZN, KCNE4, KCNJ2, KCNJ8, KCNK6, KCNMA1, KCNN3, KCNS3, KDELR1, KDELR2, KDELR3, KDM4B, KDM6B, KDM8, KHK, KIF12, KIF22, KLF13, KLF2, KLKB1, KLRB1, KLRC2, KLRD1, KLRF1, KLRG1, KMO, KNG1, KPNA2, KPNB1, KRT10, KRT18, KRT19, KRT7, KRT8, KRTCAP3, LACTB2, LAGE3, LAIR1, LAIR2, LAMA4, LAMB1, LAMC1, LAMTOR2, LAP3, LAPTM4B, LAPTM5, LARP1B, LAX1, LBH, LCAT, LDHA, LDHD, LDLRAD4, LDOC1, LECT2, LGALS1, LGALS3, LGALS3BP, LGALS4, LGMN, LHX2, LIFR, LILRA5, LIMD2, LIMS1, LITAF, LMAN1, LMAN2, LMNA, LOC102723407, LONP2, LOXL2, LPCAT1, LPL, LRAT, LRG1, LRPAP1, LRRC59, LRRFIP1, LSM10, LSM2, LSM4, LST1, LTAP1, LTB, LTO1, LY6E, LY6K, LY86, LY9, LY96, LYN, LYVE1, LYZ, MACROH2A1, MAD2L1, MAD2L2, MAF, MAF1, MAGEA1, MAGEA3, MAGEA6, MAGEC2, MAGED2, MAGI1, MAGOH, MAN1A1, MAN1A2, MAN1C1, MANEA, MANF, MAP1B, MAP3K8, MAPK1, MARCKS, MARCKSL1, MARCO, MASP1, MASP2, MAST4, MAT1A, MAT2A, MATK, MBL2, MCF2L, MCM3, MCM7, MCRIP2, MCUR1, MDK, MEA1, MECP2, MED10, MED8, MEIS2, METRNL, METTL23, METTL5, MFAP4, MFSD2A, MGLL, MGMT, MGST1, MID1, MID1IP1, MIDEAS, MIDN, MIEN1, MKI67, MKNK2, MLEC, MLX, MMP11, MMP12, MMP14, MMP2, MMP7, MMP9, MNDA, MPC1, MPC2, MPEG1, MPST, MRC1, MRO, MRPL10, MRPL12, MRPL13, MRPL18, MRPL24, MRPL3, MRPL36, MRPL41, MRPL42, MRPL47, MRPL9, MRPS10, MRPS12, MRPS15, MRPS23, MRPS33, MRPS34, MRPS7, MS4A1, MS4A4A, MS4A6A, MSRA, MST1, MT-ATP6, MT-ATP8, MT-ND1, MT-ND2, MT-ND3, MT-ND4, MT-ND4L, MT-ND5, MT-ND6, MT1A, MT1E, MT1F, MT1G, MT1H, MT1HL1, MT1M, MT1X, MT2A, MTCH1, MTDH, MTUS1, MUSTN1, MXRA8, MYBL2, MYC, MYD88, MYDGF, MYH11, MYL9, MYO1B, MYO1F, MYO9A, MYOZ1, MZB1, MZT2A, MZT2B, N4BP2L1, NAA10, NAA20, NABP2, NAMPT, NAP1L1, NAP1L4, NAPRT, NARF, NARS1, NAXE, NBEAL1, NBL1, NCK1, NCLN, NCOA7, NDFIP2, NDRG1, NDRG2, NDST3, NDUFAB1, NDUFAF8, NDUFB1, NDUFB3, NDUFB7, NDUFC2, NDUFS2, NDUFS3, NDUFS6, NDUFS8, NEK6, NELFE, NES, NET1, NEU1, NFATC1, NFKB1, NFKB2, NFKBID, NFKBIZ, NGFR, NHERF1, NHERF2, NHP2, NICOL1, NID2, NKG7, NME1, NNMT, NOC2L, NOL7, NOP10, NOP56, NPC2, NPL, NPR3, NPW, NPY1R, NQO1, NQO2, NR0B2, NR1H4, NR1I3, NR2F1, NR2F2, NR3C1, NR4A1, NR4A2, NR4A3, NRBP1, NREP, NRGN, NRP2, NRROS, NSFL1C, NSMCE2, NTF3, NTHL1, NTM, NTN4, NTRK2, NTRK3, NTS, NUCB2, NUDC, NUDCD2, NUDT14, NUDT5, NUPR1, NUSAP1, NUTF2, NXPE3, OAZ2, OCIAD2, OGDHL, OIT3, OLA1, OLFML2A, OLFML2B, OLFML3, OPTN, ORM1, ORM2, OSBPL1A, OSGIN1, OSTC, OTOA, P2RX5, P2RY10, P2RY13, P3H1, P4HB, PA2G4, PABPC1, PABPC4, PAF1, PAFAH1B3, PAGE1, PAGE2B, PAGE5, PAH, PAIP2B, PAK1IP1, PALMD, PANK1, PAPSS2, PARP1, PBLD, PC, PCBD1, PCDH1, PCDH9, PCK1, PCLAF, PCNA, PCSK6, PCSK7, PDCD4, PDCD6, PDE4B, PDE7A, PDGFB, PDGFD, PDGFRA, PDIA3, PDIA4, PDIA6, PDK1, PDK4, PDLIM1, PDLIM3, PDXK, PDZD11, PEBP1, PECAM1, PEG10, PEMT, PET100, PFDN2, PFDN4, PFDN6, PFKFB3, PFN2, PGAM1, PGD, PGF, PGK1, PGLS, PGLYRP2, PGP, PGRMC1, PHACTR1, PHB1, PHF19, PHF20, PHGDH, PHLDA1, PHLDA2, PHLDA3, PHPT1, PHYH, PIGR, PIGT, PIK3AP1, PIK3R1, PILRB, PIM1, PIN1, PIP4K2A, PIR, PKIG, PKM, PLA2G2A, PLAAT4, PLAC8, PLAU, PLCXD2, PLEKHF1, PLG, PLGLB1, PLIN5, PLK2, PLLP, PLN, PLOD1, PLOD3, PLP2, PLPP1, PLPP3, PLSCR1, PLSCR4, PLTP, PLVAP, PLXDC1, PMAIP1, PMP22, PNKD, PNPT1, PODXL, POLD2, POLD4, POLDIP2, POLR1F, POLR2H, POLR2K, PON1, PON3, POP4, POSTN, POU2F2, PPARG, PPDPF, PPIB, PPIC, PPP1CB, PPP1CC, PPP1R11, PPP1R16A, PPP1R3B, PRAP1, PRCC, PRCP, PRDM1, PRDX1, PRDX2, PRDX3, PRDX4, PRDX5, PRDX6, PREB, PRELID1, PRELID3B, PRF1, PRG4, PRKCB, PRKDC, PRMT9, PRNP, PROC, PRPSAP1, PRR16, PRRX1, PRSS23, PRSS8, PSMA5, PSMB2, PSMB3, PSMB5, PSMB6, PSMB7, PSMC2, PSMC4, PSMC5, PSMD1, PSMD11, PSMD14, PSMD2, PSMD3, PSMD4, PSMD8, PSME2, PSPH, PTGDS, PTGER3, PTGR1, PTGS2, PTH1R, PTMS, PTN, PTP4A3, PTPN6, PTPRC, PTPRM, PTTG1, PUF60, PVALB, PXMP2, PYCARD, PYCR1, PYHIN1, QPCT, QSOX1, RAB10, RAB13, RAB20, RAB31, RAB5C, RAB5IF, RAB8B, RABAC1, RAD21, RAD51C, RALA, RALY, RAMP1, RAN, RANBP1, RANBP2, RARA, RARRES1, RARRES2, RASGEF1B, RASGRP2, RASL12, RBCK1, RBIS, RBM38, RBMX, RBP1, RBP4, RBP5, RBP7, RBPJ, RCAN1, RCL1, RCN1, RCN2, RDH11, RDH16, REL, RELN, RENBP, REPIN1, RER1, RERGL, RFC4, RGCC, RGN, RGS1, RGS14, RGS2, RGS3, RGS5, RHBDD2, RHEB, RHOB, RHOC, RHOG, RHOH, RIDA, RIOX2, RIPOR2, RIPOR3, RNASE1, RNASE4, RND1, RND3, RNF122, RNF125, RNF138, RNF149, RPF2, RPL17, RPL26, RPL31, RPL36A, RPL37, RPL38, RPN2, RPS21, RPS4Y1, RRAGD, RRBP1, RRM2, RRS1, RSPO3, RTCB, RUBCNL, RUNX3, RUVBL1, S100A10, S100A11, S100A16, S1PR5, SAA1, SAA2, SAA4, SAE1, SAMSN1, SAR1B, SARAF, SAT1, SATB1, SC5D, SCCPDH, SCD, SCIMP, SCPEP1, SDC1, SDC2, SDC3, SDC4, SDCBP, SDF2L1, SDS, SEC11C, SEC14L1, SEC61A1, SEL1L, SELE, SELENOM, SELENOP, SELENOS, SELL, SEMA3G, SEMA6A, SEPTIN11, SERPINA1, SERPINA11, SERPINA3, SERPINA4, SERPINB1, SERPINB9, SERPINC1, SERPIND1, SERPINE1, SERPINF1, SERPINF2, SERPING1, SERPINH1, SERPINI1, SERTAD1, SF3B4, SFRP5, SGK1, SH3KBP1, SH3YL1, SHARPIN, SHC2, SIDT1, SIGIRR, SIK1, SIL1, SIT1, SKIL, SLAMF8, SLC10A1, SLC12A2, SLC13A5, SLC14A1, SLC16A10, SLC22A1, SLC22A7, SLC23A2, SLC25A25, SLC25A33, SLC25A39, SLC25A4, SLC25A47, SLC25A5, SLC27A5, SLC29A1, SLC2A3, SLC35B1, SLC38A1, SLC38A10, SLC38A2, SLC38A4, SLC38A5, SLC38A6, SLC39A1, SLC39A14, SLC39A7, SLC40A1, SLC44A1, SLC4A4, SLC50A1, SLC52A2, SLC5A1, SLC7A2, SLC7A8, SLCO2B1, SLCO4A1, SLPI, SMAD6, SMARCB1, SMARCE1, SMC4, SMC6, SMIM24, SNAI2, SNCG, SNF8, SNN, SNRPA1, SNRPB, SNRPC, SNRPD1, SNRPE, SNX2, SNX5, SNX8, SOCS3, SOD2, SON, SORBS2, SORL1, SOX4, SOX7, SP100, SP110, SPARC, SPARCL1, SPATS2, SPATS2L, SPCS3, SPIB, SPINK1, SPINT2, SPON2, SPP1, SPP2, SPRY1, SPRYD4, SQLE, SQSTM1, SRGN, SRI, SRPRB, SRPX, SRSF2, SRSF9, SSH1, SSR1, SSR3, ST3GAL1, ST6GAL1, ST6GALNAC4, STAB1, STAB2, STARD10, STAT4, STC1, STEAP1, STEAP4, STING1, STIP1, STK17B, STK4, STMN1, STOM, STOML2, SULF1, SULT1A1, SULT2A1, SUN2, SURF1, SWAP70, SYNE2, SYPL1, SYT1, SYT7, SYTL3, TACC1, TACSTD2, TAF9, TALDO1, TAMALIN, TANK, TAP1, TAT, TATDN1, TAX1BP1, TAX1BP3, TBC1D4, TBCB, TBXA2R, TCEA1, TCEAL9, TCF7L2, TCIM, TCP1, TDO2, TEX264, TF, TFF2, TFF3, TFPI, TFPI2, TGFB1I1, TGFBI, TGFBR3, TGIF1, TGM2, THBD, THBS1, THBS2, THBS4, THOP1, THRSP, THSD7A, THY1, TIMCC, TIMD4, TIMM8B, TIMMDC1, TIMP1, TIMP2, TINAG, TIPRL, TK1, TKT, TLCD4, TM4SF4, TM7SF2, TMCC1, TMED2, TMED3, TMED9, TMEM106C, TMEM123, TMEM141, TMEM147, TMEM14A, TMEM14B, TMEM14C, TMEM154, TMEM156, TMEM160, TMEM167A, TMEM176A, TMEM176B, TMEM183A, TMEM204, TMEM208, TMEM220, TMEM37, TMEM38B, TMEM70, TMEM86B, TMEM88, TMEM9, TMEM97, TMIGD3, TMPRSS6, TMT1A, TNFAIP3, TNFAIP6, TNFRSF10D, TNFRSF11B, TNFRSF13B, TNFRSF13C, TNFRSF18, TNFRSF4, TNFSF10, TNS2, TNXB, TOMM22, TOMM40, TOMM7, TOP2A, TPD52, TPI1, TPM1, TPM2, TPM3, TPM4, TPP1, TPPP3, TPST2, TPT1, TRAPPC3, TREM2, TRIB1, TRIB3, TRIM22, TRIM47, TSC22D1, TSC22D3, TSHZ2, TSPAN13, TSPAN15, TSPAN7, TSPYL1, TST, TTC36, TTR, TUBA1A, TUBA1B, TUBA1C, TUBA4A, TUBB, TUBB2A, TUBB6, TUBG1, TXN, TXNDC11, TXNDC15, TXNDC17, TXNIP, TXNL4A, TXNRD1, TYMS, TYROBP, U2AF1, UACA, UBD, UBE2C, UBE2E2, UBE2I, UBE2J1, UBE2L6, UBE2S, UBE2T, UBE2V2, UBXN4, UCP2, UFD1, UGCG, UGDH, UGP2, UGT2B10, UGT2B4, UGT2B7, UNC5B, UPP1, UQCC2, UQCR11, UQCRC1, UQCRFS1, UQCRQ, UROC1, USP36, UTP11, UTP18, VAT1, VBP1, VCAM1, VCAN, VCF1, VCP, VCX, VCX2, VCX3A, VDAC1, VIM, VIPR1, VKORC1, VMA12, VMO1, VPREB3, VPS25, VPS37B, VPS72, VSIR, VTN, VWA1, VWF, WARS1, WASF2, WDR45B, WDR74, WDR75, WSB1, WTIP, XBP1, XCL1, XCL2, YIF1B, YPEL5, YWHAZ, ZBP1, ZBTB16, ZC3HAV1, ZCRB1, ZEB2, ZFAND1, ZFAND2A, ZFAND5, ZFP36, ZFP36L1, ZG16, ZMAT3, ZNF165, ZNF331, ZNF706, ZNF90, ZNHIT1, ZNHIT3, ZSCAN31, ZWINT
